Gene lists read by software from the paper's tables and supplementary files (Rummagene). Names were converted to human gene symbols, whatever the organism studied; row order is not kept.

Genes (10): B2M, GAPDH, FBN1, RPL13A, SERPINE1, KLF4, TNNI3, TIMP1, TNNI1, TNNT2
Column: 41598_2020_73802_MOESM1_ESM.docx-1-Primer
Caption: 20 min with 4% paraformaldehyde at RT. hiPSCs were permeabilized for 30 min with 0.**1**  Supplementary Informations

Paper: PMC7542175
